Paper: PMC5775600
Source: Rummagene, which extracts columns of genes from supplementary tables. Genes are given as human symbols even where the study used another organism, and not in the table's order.

Column: 40246_2018_133_MOESM1_ESM.docx-0-Gene
Genes (16): ACTN1 AVPR1B CACNA1F CACNG4 GHRHR GJD2 GLP1R HTR4 HTR5A KCNJ5 P2RX2 PANX2 SLC8A3 SYN1 UCN3 UTS2R
